Paper: PMC13723407
Gene lists read by software from the paper's tables and supplementary files (Rummagene). Names were converted to human gene symbols, whatever the organism studied; row order is not kept.

Column: develop-153-205508-TableS3.xlsx-Enriched_motif_control-Motif_name
Genes (572): CEBPE POU5F1B MYCN RHOXF1 MYOD1 ZNF574 ARNT2 EMX1 RAX2 ATF4 ZNF682 HOXB8 NR5A1 TBX3 GCM1 GLIS1 BNC2 HESX1 SHOX FOXP4 TGIF2 TCF3 TFAP2C ELF3 MNX1 DMRTA2 MYF6 FOXN3 ZNF652 POU2F3 MAFA SMAD2 POU6F2 MYC RFX7 NHLH2 MYOG STAT1 RELB ZIC4 HOXA7 KLF13 VSX2 ZNF16 FOS TWIST1 HOXA5 DPRX ZKSCAN3 TFAP2A NR2F2 FOXF2 RXRG TCF7L2 ESR1 GBX2 IRF8 ZNF75A RFX5 ISL2 BARHL1 HOXC8 PROX1 FOXG1 ZNF341 TFAP2B SRF KLF2 OVOL1 HMBOX1 PPARD ZNF140 NEUROG2 EN1 MAX THRB HOXA6 SIX2 DUXA BARX2 ZSCAN31 SCRT2 EVX1 ZNF740 PRRX2 SOX21 IRF3 HAND2 SNAI2 USF2 NKX2-3 FOSL1 ZNF189 ZSCAN4 ZNF677 ZFP14 KLF9 NR6A1 DLX1 GRHL2 NR1D1 PITX3 FOXS1 PROP1 LBX1 FOXK1 FOXD3 GABPA TCF12 MIXL1 GMEB2 LMX1A JUN KLF6 ZNF680 JUND HOXD9 ZNF331 ZNF281 NHLH1 THAP1 ONECUT1 PRDM9 ZNF675 MEIS1 TCF4 FOXP1 ETV1 ZNF257 NR3C1 TBX4 DBP FOSL2 MSX1 CEBPA FOXP2 HOXC13 BARX1 PKNOX2 MEF2D ZNF157 RXRB CLOCK LIN54 ZFP42 HOXD4 SNAI1 NFYB ZNF343 FIGLA RORB ASCL1 ZNF317 POU3F4 GSC2 CREM IRF5 TBX2 TEAD3 ZNF75D DMRT3 NR2F6 TCF7L1 TFAP4 NFIL3 HOXA2 ZBTB7B CDX1 ONECUT3 BACH2 REST BCL6B HOXB6 RARB HEY2 SOX2 GLI3 SOX8 FOXK2 FOXD1 MSANTD3 OTX1 NKX6-1 TLX2 RBPJ GBX1 IKZF1 FERD3L RFX4 EN2 NEUROG1 HLF ZNF418 ZNF416 PBX1 CDX2 HOXB3 ZNF768 HOXB9 NKX2-4 MSX2 ZKSCAN5 ZNF135 NR2C2 TFAP2E FOXB1 BATF3 SP5 TFEC HNF1A SOX9 PGR USF1 HNF1B ESRRB SMAD3 ZIC1 LBX2 TFDP1 NFIX TP53 PLAG1 ZNF528 MEF2C MGA HOXC4 PKNOX1 CREB3 ESR2 ATF3 ZNF93 MSC RFX2 SP8 SP3 KLF12 EGR4 FOXH1 TEAD2 ZNF8 MITF MEF2B POU4F1 ETS1 KLF5 SOX15 POU5F1 HOXB13 PHOX2A ZNF35 FOXD2 ZNF701 ELF2 ZNF274 PAX5 KLF11 TRPS1 FOXA1 PLAGL2 ZNF692 SOX4 RARA FOXE1 ZBTB14 MEIS2 EGR1 ARGFX ZNF449 EGR2 KLF16 NFIB ZNF547 KLF15 ZNF76 ZNF558 GATA6 NFIA TGIF2LX SOX10 NFKB1 HOXD12 POU2F1 ZFP57 HES5 HOXA4 NR2C1 OSR2 BHLHE41 ZNF320 NR1I3 HOXB7 SATB1 REL ZSCAN16 NKX6-3 KLF3 OLIG3 CDX4 ZBTB24 TEAD1 EBF3 TP63 HOXD3 ZNF582 VAX2 POU2F2 ETV6 HIF1A NKX2-5 VAX1 SIX1 POU3F3 ELF4 JDP2 ATF7 TGIF2LY HSF4 POU6F1 HNF4G EHF MZF1 MEOX2 NFIC ZNF213 BCL11A GSX1 STAT3 ATF2 ZNF148 INSM1 PAX3 ZNF384 RAX ZNF382 ZNF708 ZBTB7A PRRX1 SCRT1 GRHL1 PDX1 XBP1 HOXB1 ZNF211 KLF7 ZNF143 BATF KLF14 MAFK ZNF454 ZNF324 HOXC11 SOX18 TFE3 SP1 MEOX1 RORC PAX2 YY2 SREBF1 HES1 RFX3 PBX2 TBR1 ETV2 VEZF1 THRA ZNF410 JUNB VSX1 HIC2 POU3F1 TP73 ISX POU3F2 ZEB1 FOXP3 MEF2A CEBPD HNF4A EPAS1 GATA1 DRGX SRY OTX2 HOXD10 RARG LMX1B EVX2 MAZ POU4F2 ZNF354C RREB1 EOMES EGR3 HOXA10 DMRTC2 FOXC2 PHOX2B ZNF816 MYF5 SPIC HOXC9 HOXA3 FOXA2 NFYC CREB1 FOXL1 TBX18 SOHLH2 ELK4 HES7 ZNF175 GATA2 KLF4 RELA ZBTB7C HOXA1 GFI1 NOTO ZBTB26 DUX4 HSF2 MLXIPL PPARG OLIG2 ZNF684 ZBTB32 RFX1 PAX1 MYB IRF4 PATZ1 PAX6 SOX14 ZIC5 ZKSCAN1 RUNX2 NFATC4 IRF9 BACH1 HES2 ZNF417 CREB3L1 ZNF707 ZNF530 MAFF TGIF1 UNCX SP2 MYBL1 ZNF667 EMX2 SOX12 KLF1 NKX2-8 LHX5 SP4 NR1I2 NR4A2 TEF SP9 NRL POU4F3 HES6 NFKB2 OSR1 RORA MAF LHX9 NFYA ETV7 E2F7 ZNF770 NFE2 HOXB5 ZSCAN21 TEAD4 ZNF85 TFEB MEIS3 ATOH7 HOXD8 ESX1 BARHL2 MXI1 TCF7 GSX2 HOXD11 PRDM1 ZNF282 NR4A1 IRF2 NR1D2 CREB3L4 NKX6-2 ZNF184 KLF17 PITX1 GATA5 IKZF2 CEBPG ALX3 NR3C2 CTCFL ZBTB18 HSF1 TBP HOXC10 TBX5 ATF6 ZNF263 TBX1 ZIM3 ZBTB6 E2F6 BSX FOXI1 POU1F1 BHLHE40 GSC SREBF2 MNT ZNF549 ZNF24 HOXC12 ZNF669 FOXC1 ZNF460 ZBED4 GLIS3 PBX3 ZNF610 FOXA3 MTF1 MLX TBX15 ZBTB12 ZNF214 BCL6 HOXB2 DMRTA1 NR2F1 E2F8 ZSCAN29 SOX13 IRF7 SMAD5 VENTX NFATC3 ZNF766 HINFP NEUROD1 NKX2-2 FOXO4 ESRRA EBF1 HEY1 FEZF2 FOXO6 ZNF136 KLF10 GATA4 GLIS2 TBX21 ZNF354A RUNX3 DLX6 HOXB4 TBX20 ELF1 LHX2 SPIB

Column: develop-153-205508-TableS3.xlsx-Enriched_motif_Sox8_9_cKO-Motif_name
Genes (477): HINFP ZNF75D HES5 TFAP2C FEZF2 FOXG1 PAX4 ZBTB6 SIX2 ZNF343 HOXB4 THRB GFI1 SCRT2 HNF1B ELK3 ZNF418 DUX4 RFX5 ZNF24 OTX1 ZBTB7B DUXA GSC2 PAX3 ZNF582 ZNF331 IRF2 TEAD3 CEBPE HIF1A GLIS2 TBX18 NR4A2 FOXK2 ZNF384 ARGFX NKX2-2 TCF4 PBX3 GSX1 ZNF675 ELF3 ZNF528 KLF1 HOXA2 FIGLA ZNF140 DMRTC2 ZKSCAN3 ZBTB24 KLF10 EGR3 MYOD1 PKNOX2 POU2F1 FOXE1 POU6F1 PITX1 RFX2 MYF6 PGR FOXP2 ISL2 ZBTB33 ZNF530 SOX10 SOX4 E2F6 HSF4 GLIS3 HNF4G HOXB6 SP8 CREB1 SPIB ELF1 ZNF317 THAP1 VSX2 HOXC4 KLF4 TCF3 TLX2 ZNF75A ETS1 NFIA TBR1 ZBTB7C EGR1 HOXA3 HES7 ZNF257 FLI1 LMX1B EBF1 NFATC3 JUND TFAP2B FOXL1 NR2C2 KLF5 SOX14 FOXA1 PRDM9 SCRT1 GABPA ZNF449 POU4F1 TFAP2E LMX1A POU4F3 TGIF1 PDX1 HES1 SOX8 ZNF341 KLF2 FOXN3 ZIM3 MZF1 ATF4 NR6A1 ZNF320 NFKB2 NR2F1 POU4F2 TEAD1 REST ZNF684 ZNF454 NR3C2 RHOXF1 TFAP4 NKX6-2 ZNF281 SNAI3 MEIS1 SMAD2 NFIX ZNF135 ZSCAN16 NR1D2 CEBPA FOXI1 ZNF213 HOXA1 HMBOX1 PLAGL2 MEF2A MNX1 TFCP2 ZNF768 IKZF2 ALX3 ASCL1 KLF15 ETV1 RREB1 POU1F1 PROP1 GCM1 TCF7L1 ZIC4 KLF3 SHOX FOXS1 NR1D1 POU3F4 FOXA2 BCL11A ZNF282 TBX3 TBX21 ZNF677 KLF14 ETV2 ZNF610 ZNF382 ZNF417 GLIS1 ZNF766 GSX2 MEF2D FERD3L HLF HOXB5 IRF7 NR2F2 ZNF574 HOXB7 IKZF1 LHX5 PKNOX1 ZBTB12 GCM2 MYCN RARA MNT ZKSCAN5 NEUROD1 FOXO6 KLF9 MAZ ZNF708 PAX6 TCF12 NFYC EBF3 POU3F3 NFKB1 BCL6B THRA MGA TCF7 ZNF667 PITX2 MEOX1 MITF ESR1 PHOX2B ESRRB IRF5 FOXC2 NFIL3 ZBTB7A ELK4 FOXP4 KLF11 HOXB8 EGR2 FOXP1 FOXP3 MXI1 ZNF707 JUN NKX6-1 ZNF148 ZNF93 HOXA4 UNCX MSX1 HOXD4 CEBPD NFIC CDX4 STAT3 NHLH1 MYB ISX HSF2 VSX1 HOXB3 DRGX REL SP1 ZNF184 ZNF682 NR3C1 BARX2 BSX ZNF692 MTF1 PLAG1 ZNF175 DLX1 MEOX2 POU5F1 KLF12 HNF4A SP9 SOX13 HOXD3 TP53 FOXH1 FOXC1 POU2F3 NKX2-5 POU6F2 ZSCAN31 ERF MYF5 NR5A1 ATF2 MYC HNF1A FOXA3 NKX2-4 SP4 NOTO HESX1 GLI3 ZNF680 ZNF16 FOXD1 ZNF547 RXRG RBPJ MEF2C ZKSCAN1 ZSCAN4 NR2C1 KLF7 POU3F2 KLF13 LHX9 OSR2 MEF2B ZBED4 TFDP1 MEIS3 SP2 TGIF2 IRF3 TBX1 SREBF1 PAX5 ZNF652 BARX1 PBX2 EVX1 ZNF354A RFX4 HOXD9 SNAI1 E2F1 HOXA10 HAND2 ZBTB11 SOX9 FOXB1 ZNF416 LBX1 ZNF558 ZNF354C BARHL2 ZNF549 MAFA HOXB2 CTCFL NFIB RAX EHF MEIS2 RXRB POU2F2 ZBTB14 CDX2 NR1I3 EGR4 KLF17 DPRX ETS2 ZNF85 LBX2 ZNF324 SP3 MSANTD3 MSX2 SPIC FEV MIXL1 EVX2 PPARD ZNF816 EN1 KLF16 ESR2 E2F8 MAFF ELF4 ZSCAN21 ZBED2 NFATC4 ESX1 GBX2 E2F7 VAX2 FOXF2 ZNF76 VEZF1 PATZ1 FOXK1 POU5F1B HOXD8 POU3F1 EMX2 EOMES NRL RFX1 TEAD2 TCFL5 SP5 ZIC5 HIC2 SOX12 ZFP57 HES2 RORA PRRX2 FOXO4 LHX6 FOXD3 LHX2 SOX2 NR1I2 ZNF214 IRF6 PRDM1 EN2 RELA MAF ZNF669 ETV5 ZNF770 HOXC8 TBX2 VAX1 PHOX2A HSF1 ZBTB26 MYOG HOXA6 SRY HOXA7 TBX15 ZFP14 NHLH2 GBX1 SRF ESRRA KLF6 RFX3 SNAI2 CEBPG MSC RAX2 ZNF740 TFAP2A CDX1 NR2F6 GRHL2 NR4A1 ETV7 HOXC13 DLX6 PRRX1 HOXB1 ZNF460 ZNF701 MAX TP73 RUNX2 USF1 NFYB ZNF524 ETV6 NFYA TEAD4 RELB GSC PITX3 INSM1 ZNF263 SREBF2 HOXB13 EMX1 NKX6-3 SOX21 BARHL1 PROX1 ZEB1 E2F3 SOX18 ELF2 ZIC1 ZNF189

Column: develop-153-205508-TableS3.xlsx-Motif_activity_Sox8_9_vs_cntr-Motif_name
Genes (255): SOX9 KLF15 VAX1 ZFP14 SP1 HOXA7 TEAD4 PRRX1 BACH2 ZBED2 KLF17 GSX2 MIXL1 PAX6 YY2 DUXA PHOX2B EVX2 E2F7 SPDEF IRF9 ELF1 TCFL5 ZSCAN16 OTX1 PITX3 NR2F2 ELK3 LMX1A ISX POU6F1 IRF4 KLF11 ERF FLI1 RXRB HOXB5 PITX1 HOXD4 PAX2 IRF5 RHOXF1 LBX2 NKX6-1 RORC FOSL1 GRHL1 POU3F4 OTX2 HOXA1 EHF POU6F2 PHOX2A EVX1 KLF1 ETV5 SHOX ZBTB7B FOXA1 ETS1 LHX2 GSC2 NEUROD1 PATZ1 VENTX MNX1 PAX4 EN1 PLAGL2 ZNF135 E2F6 LMX1B HOXB2 ZNF175 POU1F1 ETV4 CTCF TEAD2 NR2C2 ZBTB7A RORA SP2 BARX1 CREB1 HNF1B ALX3 E2F8 HOXB7 ZIC4 KLF12 ZBTB11 HOXA6 TCF3 ETV3 PROP1 PRRX2 ETV7 ZNF384 LBX1 IKZF2 ZFP57 SP3 BARHL1 IRF7 SP9 NFYC ZNF24 BARHL2 SOX14 KLF16 SP8 GBX2 EN2 PITX2 BATF HOXB8 KLF3 LHX5 ZNF148 BNC2 KLF6 NR1I3 LHX6 HOXB1 TEAD1 KLF14 HOXB3 POU3F1 MEOX1 HOXD3 GABPA ETV2 RAX ETV1 POU2F2 ZBED4 MEF2A ZNF669 HOXD8 POU3F3 ZIC5 DLX6 IRF3 NFIC ZNF460 SNAI3 FOSL2 SPIC SOX4 FIGLA HOXB6 ZBTB33 UNCX NFE2 ELF2 HOXC4 MSX1 BARX2 HOXA2 JUN ETS2 HINFP NR2F6 MSANTD3 BSX KLF2 NR2F1 SPIB DBP ZNF610 EGR1 ZNF93 SP4 KLF4 DRGX SNAI1 NKX6-2 VSX1 TFCP2 ELK4 ZKSCAN5 BATF3 PRDM9 HOXB13 HESX1 HOXC13 ZIC1 RAX2 SOX10 HOXA5 ZNF417 FEV ZNF263 KLF7 EMX2 ATF2 ZEB1 VSX2 ZBTB14 HOXB4 TCF12 GCM2 THRA MEOX2 MAZ NFYA POU2F1 LHX9 RORB TCF4 FOXB1 ZNF76 SOX2 POU5F1B TLX2 ESX1 HOXC8 EMX1 IRF8 ELK1 GSC SP5 GSX1 DLX1 POU3F2 HOXD9 FOS EGR3 TEAD3 JDP2 KLF10 ARGFX KLF5 NOTO GCM1 HNF1A IKZF1 HOXA3 SOX8 VAX2 ELF3 SOX13 JUND BACH1 ELF4 PDX1 FOXC1 GBX1 NKX6-3 MSX2 SNAI2 PAX9 HLF TFDP1 ETV6
